Gene lists read by software from the paper's tables and supplementary files (Rummagene). Names were converted to human gene symbols, whatever the organism studied; row order is not kept.

Genes (1375): OSM, GRN, IFNA21, PSMD1, DEFA1, CRH, SEMA4D, CCL3L3, ARTN, KCNH2, SFTPA2, PDGFRA, NRP2, INHBE, CMTM1, TRHR, IKBKE, IFI30, IL5, LTA, INS, ADRB2, FGF23, ILK, NPPB, IFNA5, PMCH, ROBO3, PAK1, PF4V1, ULBP2, CXCR4, JAK2, MTNR1A, CCR8, CMTM8, BPIFC, BACH2, JUND, PSMD8, NR2F1, FAM3C, S100A11, IL36R, IL1R2, HCK, IL17RC, LMBR1L, STAB2, OLR1, CCL28, FASLG, FCGRT, INSL3, KLKB1, PGLYRP4, CTSE, HSP90AA1, IL34, PSMC6, DEFB131A, NTS, CSPG5, ADRB1, MTNR1B, AKT1, SHC1, S100A16, DEFB114, CXCL8, SH2D1B, TFRC, PIK3CD, HLA-DRA, IRF9, THRB, TAFA5, FCER1G, SLC40A1, TPT1, LTB4R, DEFB124, IL36B, AVPR2, LTB4R2, TANK, KRAS, PDGFB, UTS2B, MC4R, PLAU, KIR2DL4, ACTG1, FABP12, PPIA, ADA2, PIK3R1, GNLY, PDIA2, PSMC3, HSPA1B, PNOC, IL6ST, CSH1, IL17C, SLPI, FGF4, BMP8A, DHX58, VEGFC, MPO, ACKR4, CXCL2, SFTPD, DEFB128, NFKBIA, ELN, TNFRSF10B, IL10RA, VIPR1, CORT, OSMR, RXFP1, MIA, ITK, NR1D2, BMPR2, ZYX, IREB2, HLA-F, PRKCA, ANGPT4, UCN, TLR8, AMELX, SCGB3A1, S100A8, CDK4, CD320, SDC1, NEO1, TNFRSF12A, LCN12, SOS1, RFXANK, NOX5, SYK, IL22, EPPIN, IL17RE, FLT1, LGR4, CRLF2, CCL19, REG1A, GDF5, HFE, PGLYRP3, ECPAS, CD79B, TNFRSF11B, NDRG1, ESM1, LOC102723407, PSMC4, SLC29A3, SPAG11B, IRF3, GMFB, FAM3B, NRG1, IRF5, CSF1, TNFRSF1A, FPR2, CD1A, PPY, PSMD11, NR1I2, CCR5, RELB, BPIFA1, LEAP2, GFAP, S100B, HLA-B, LACRT, LTF, NR2F2, AMHR2, PRKCQ, FGF2, CCL16, IL1RN, HLA-DRB4, NMB, PSMD14, MUC5AC, TG, LCN2, OAS1, HTR1A, PDGFRL, BIRC5, KIR3DL2, NR4A1, LEPR, NFAT5, JAK1, SLURP1, CXCL10, SECTM1, AP3B1, IL17RA, ERAP2, IL26, PRKCB, SEMA5A, PTH2R, CSF2, FGF11, IL37, CD247, RNASE3, CCL20, PTAFR, NR6A1, SHC4, TPM2, MAPK14, FOS, BMP2, MAPT, NR1H4, TAFA1, LCN9, BPIFA3, GRP, NCR3, S100A6, EPO, NR1H3, GAST, FAM3D, SEMA3A, RETN, HLA-C, ADCYAP1R1, CSF3R, CD3E, HLA-DPA1, CMA1, MPL, ADM, NDP, TLR2, NFATC3, HDGF, SPINK5, GHRHR, FABP9, SDC2, SEMA6B, TNFSF14, SAA2, IL36RN, ZC3HAV1, GH1, BPI, CTSS, LCN15, CXCR2, IL11, IFNL2, IFNL1, PTGDR, CLEC4M, PTGER2, TGFB3, F2R, CCL3L1, IL13RA1, IGL, FGF8, FGF6, MALT1, IFNA7, TNFSF13, CBL, GPR32, LEFTY2, MCHR1, LCNL1, TMSB10, IFIH1, HLA-DMB, RORB, MARCO, DEFB103B, AREG, CD1C, IFNA6, DEFB106B, SEMA6D, AVPR1B, PENK, HGF, CANX, TNFSF13B, DEFB130A, HRAS, CGA, CD79A, FABP3, TNFRSF10D, LRP1, TACR1, CXCL16, FGF17, APOM, PTGFR, GLP1R, LYZ, IL6R, IFNA4, BPIFB6, NRG4, QRFP, PLXNB1, OPRL1, MC2R, CXCL1, TYK2, CREB1, APLN, TAPBP, PTGER3, MYDGF, IL17D, CIITA, MMP9, CCN2, FGF16, MAPK3, BCL10, RBP4, SEMA5B, WFIKKN1, PLXNB2, SOCS3, CMTM3, LTB, IFNA8, ALB, GMFG, FGF5, NOD2, DEFB130B, NCOR2, EREG, DKK1, AQP9, ACVR1C, IL17F, GREM1, CTSB, LBP, SOS2, VAV1, SST, BPIFB1, PTH, CXCL13, BMP8B, RASGRP1, HTN1, CD3D, HLA-DPB1, CRIM1, PSMD4, CX3CL1, JAG1, FYN, CNTF, FPR1, CXCL11, APLNR, HTR3D, CAMP, ICAM2, MLN, DEFB126, HDAC1, C5AR1, NPPC, DLL4, IRF1, SEMG1, LCN6, BMP3, LGMN, LPA, INSL4, TRPC4AP, POMC, SPP1, PAK6, TAP2, BMP10, CRABP1, OGN, CSK, PI15, EIF2AK2, ANGPTL6, IL12RB2, APOBEC3G, FGFR2, EDN3, MR1, INPP5D, CD14, TRH, CXCR5, MC3R, CD1D, PLXNA2, NRG3, PRLH, IL36A, PROK2, LMBR1, RAET1E, CTSG, CXCL12, IGF2R, GDF9, TNFRSF19, CD74, KLRC3, SEMA4F, ANGPTL3, IL38, HRG, ESR1, FCGR3A, HLA-DOB, IL1RAP, CD28, S100A7A, STING1, NFATC2, BRAF, HLA-A, ADM2, IL2, B2M, NR1I3, WFDC2, HSPA8, IL23A, TSHB, DES, DEFB113, FLT3, IFNA10, CYSLTR2, PLXNC1, HLA-DQA2, HLA-DRB5, UCN3, GPR33, IRF7, CXCL9, NGFR, NR0B1, IGF2, PPP4C, PSME1, RORC, RAC2, NCR2, PROK1, NPR1, EGF, PLA2G2A, CXCL14, GLP2R, KIR3DL3, SEMA3G, CCL8, TLR3, IL17A, DEFB106A, DEFB136, NGF, GREM2, ZAP70, SDC4, RBP1, PTH1R, NFYB, IL25, JUN, SEMA7A, SEMA6A, PSME2, CLCF1, FGFR4, DEFB135, ITGB2, AMBN, CXCR1, IFNLR1, OSTN, CCL23, GNRH2, IL10RB, IL31, IL33, ISG20, DEFA1B, PPP3CB, CALCB, ARRB1, TGFB1, BID, CRIPTO, AZGP1, TNFSF18, DEFB115, HTR3A, NOD1, NUDT6, IL20, NR4A3, ACVR2A, IL16, VIPR2, PTPN11, PRDX1, PLXNA4, NRP1, INHBB, VEGFA, TXK, GIPR, GKN1, TOR2A, GALR2, HLA-DQB1, RXRG, GSK3B, CCL26, CD40, VDR, CLEC11A, TEC, AKT2, LANCL1, DEFB108B, HTN3, HJV, GBP2, MICB, IFNA2, TNFRSF17, CCL17, HSPA1L, CHP1, KIR2DL2, BPIFA2, CGB3, S1PR1, ACO1, GNRHR, ANGPTL2, FGFRL1, GDF10, TGFBR1, OSGIN1, GDF3, LCN1, HSP90AB1, IL2RG, SHC2, F2RL1, IL17RD, TMSB4X, FGA, SSTR5, PML, RAET1L, THPO, FGF3, TGFA, BTC, ANGPT1, MC1R, LGR5, STC1, FABP6, PDGFRB, KLRD1, ACKR1, TAFA4, IFNL3, HAMP, HLA-DRB3, IL36G, CCL7, NR2E1, CX3CR1, PGC, CCR10, LGR6, IL3RA, TLR7, CBLB, PDIA3, CCL11, AGRP, HLA-E, NR4A2, IL4, VIP, RBP5, AHNAK, MAPK8, DAXX, KIR2DS4, ORM2, S100A10, ANGPTL7, MMP12, SH2D1A, NR1H2, CD81, AEN, CCL24, VIM, IL1B, ITGAL, LALBA, PROCR, NOX1, RASGRP3, C3, BMPR1B, CD1E, TNFSF15, NODAL, FGF18, PIK3R2, GCG, NOS1, HMOX1, KITLG, PRLHR, CALR, IL5RA, CCL27, FGF22, GDF2, TNFRSF10A, FGFR1, INSR, PSMD10, GNAI1, APOD, THBS1, CCL5, ANGPTL4, DEFB127, AVP, LCK, FGF12, ELANE, PLSCR1, MCHR2, NFYC, AKT3, SAA1, CCN3, S100P, CCL4, RNASEL, NR2F6, FABP7, RLN3, HSPA2, PSPN, DEFB1, ACVR1B, AIMP1, BPIFB2, GRK2, NTF3, IDO1, PTPRC, CTLA4, CKLF, PPP3R1, NR0B2, MDK, PCSK2, CGB7, KL, APOBEC3H, CLDN4, IL21R, NOX4, DEFB125, DCD, COLEC10, RARA, APOBEC3F, PMP2, TKFC, RNASE2, CMTM5, PGF, MAP3K14, TAFA2, TNFSF8, ABCC4, FGF20, IL32, IL9R, PSME3, SFTPA1, NPY, TLR1, LHCGR, PLXNB3, CCL18, EPGN, CYLD, SORT1, PSMC5, GPR17, ADIPOQ, REG3G, SLC11A1, SDC3, PPP3CA, PI3, CD70, EDNRB, IGF1, JAG2, SCT, FCGR3B, CDNF, FGF10, PTH2, PAEP, IL12RB1, SCTR, TMSB15B, CSHL1, OASL, GDF15, APOBEC3A, DEFB105A, INHBA, GZMB, TAFA3, CACYBP, ANOS1, ULBP3, PTK2, CCL3, CD3G, ACKR2, PLXNA1, TCF7L2, TGFBR2, ESRRA, ENDOU, CD40LG, PTGER1, IL13RA2, CRHR1, PTGDR2, ICOS, KDR, CXCL5, VGF, CRABP2, CRP, CGB1, UNC93B1, FSHR, CCK, HSPA4, CALCRL, FCN2, DEFB4A, FGF7, TRAF3, PSMD5, OBP2A, PTHLH, PDGFD, PSMD13, CALCR, HSPA5, PPBP, IKBKG, CTSL, GHR, SEMA3C, CSRP1, S1PR2, TINAGL1, UTS2, PTGS2, KIR2DS3, BMP6, CCL14, SLC22A17, LECT2, INHA, GAL, PIK3CA, IL20RA, ARG2, CST4, BRD8, STAT1, GIP, MBL2, SEMA6C, C5, PDK1, CRHR2, CSF3, GUCA2A, SEMA4C, CCR3, INS-IGF2, BECN1, LCP2, PGLYRP2, TGFBR3, IL15, APOBEC3C, IL6, IL1R1, CSF1R, LIFR, CXCL3, NRG2, CALCA, BDNF, AGTR1, MANF, LCN8, PTPN6, IL18R1, SERPIND1, DEFB105B, IL21, TNFRSF18, APOH, IL12B, IL18, BPHL, MX1, MICA, IL7, CRLF1, SYTL1, ROBO1, SLIT2, GH2, STC2, ECD, IFNGR2, AVPR1A, DEFA6, EDNRA, CMTM7, TMSB15A, CSF2RB, TNFRSF1B, NPPA, CETP, HNF4A, GDF7, TNFSF10, TBK1, BCL3, CD244, XCL1, XCL2, NRTN, IL24, ISG15, SKIC2, S100A13, DEFA5, IFNG, IL27, LCN10, ACVR2B, SEMA3F, PTX3, PPARA, CRIPTO3, UCN2, SRC, TNFRSF14, FLT3LG, IAPP, CELA1, NEDD4, NFKBIE, LAT, PDCD1, SEMA4B, TFR2, TNFSF9, IFNE, CD8A, FGF14, HCST, GPHB5, BMP15, IFNW1, FAS, TNFRSF10C, TMSB4Y, SSTR2, FGF19, CCL15, NENF, HMGB1, S100A1, MASP1, IL12A, BMP5, DEFB116, TYROBP, PSMB8, OXTR, NOX3, TNC, CCL21, SEMA4G, CDH1, NAMPT, FLT4, CGB5, DEFB107B, GDF11, IL27RA, ITGAV, C3AR1, IL18RAP, TRIM5, HSPA1A, CD8B, SH3BP2, IL20RB, CD19, OPRM1, GCGR, ANGPTL1, TUBB3, CCL4L2, ANXA6, SEMA4A, CAT, IFNA1, DEFA4, CASP3, LTBP2, TNFSF4, TNFAIP3, PDYN, CCR7, RAET1G, CR2, MET, DEFB103A, PRTN3, DEFB104A, S100A3, PPP3R2, TAPBPL, LILRB3, VAV2, DMBT1, PSMD2, RXRB, CD1B, SEMG2, IL9, CRLF3, CGB8, BLNK, HTR3C, NRAS, TNFRSF11A, IFNB1, IL2RB, HLA-DMA, CXCL6, MAP3K8, CCR6, PPARD, SCG2, PYY, KIR2DL1, AZU1, LEFTY1, FGFR3, FIGNL2, BTK, FABP4, PIK3CB, ANGPTL5, IL2RA, CER1, C5AR2, SEM1, IL19, RABEP2, CHUK, GPER1, PRLR, EED, NFKBIB, IFNGR1, HNF4G, PGR, IKBKB, IL7R, IL17RB, LRSAM1, ENG, BMP7, NFYA, PDF, NLRX1, NFATC4, LTBP1, MSTN, FGF1, PF4, TNFRSF6B, CTF1, IL13, TNFRSF9, FABP2, CD209, CCR4, IL1A, PRKCG, NFKBIZ, EGFR, IFNAR1, WNT5A, PAK2, PIK3R5, S100A9, BPIFB3, PLCG2, SEPTIN7, IGH, CYBB, PRDX2, IGF1R, MAVS, DEFB118, SPAG11A, NOS2, MLNR, NR2E3, CMTM6, MAP2K1, S100G, ROBO2, MAP2K2, TGFB2, HTR3E, GALP, IL3, XCR1, DEFB121, KLRC4, DEFB110, FABP5, CDC42, RFX5, PIK3CG, CD72, NR3C2, RBP7, RETNLB, IFNA14, RNASE7, FURIN, LTBR, RHOA, TMPRSS6, DEFB112, VEGFB, ELAVL1, TNFRSF21, VEGFD, ACKR3, RAF1, TNFRSF25, ORM1, IL4R, RXFP2, RXRA, UMODL1, RORA, DUOX2, DDX17, IFNK, RFXAP, BPIFB4, FGR, PIK3R3, FGF21, PSMC1, PPP3CC, ADRM1, IL10, UBR1, TYMP, S100A2, GNRH1, OGFR, VCAM1, SOD1, AGT, PSMD3, CCN1, CCL1, PLXND1, HLA-G, PSMC2, AGTR2, TNFSF12, HLA-DQA1, GPHA2, DUOX1, TAP1, SP1, FGF9, TSHR, DEFB119, ACVRL1, DEFB123, FGF13, HLA-DRB1, CCL25, HBEGF, PDGFA, INHBC, IL31RA, GHRL, SLC10A2, TNFRSF4, CD86, CHP2, PDGFC, CCR1, CHIT1, NCR1, CMTM4, ACTA1, KNG1, AR, BMPR1A, RBP2, IFNA17, RXFP3, CMKLR1, GRB2, PLCG1, KIR3DL1, TRIM27, DEFB132, THRA, AMH, PPARG, RLN2, RARG, R3HDML, RELA, CHGA, CMTM2, CCR9, KLRK1, GHSR, DEFB131B, FCGR2B, ESRRB, DEFB107A, KIR2DS1, TNFRSF8, CXCR3, KIR2DL3, EBI3, RARB, TNF, PGLYRP1, ADIPOR1, CGB2, CXCL17, PTGDS, NR2C2, CCL22, GRAP2, S100A7, INSL5, SEMA3B, IL22RA1, MIF, IGK, ESRRG, PAK5, LIF, KLRC1, CCL2, SEMA3E, DEFB134, S100A5, BMP4, PLXNA3, PRF1, S100A14, FSHB, KIR2DS5, ULBP1, NCK2, PROC, AGER, TSLP, SHC3, TNFSF11, RIGI, LHB, BST2, EDN1, CD22, GDF1, NR5A1, NPR3, TEK, NPFF, LIMS1, SSTR1, A2M, OPRD1, TXLNA, PLAAT4, DEFA3, PAK4, VAV3, NR2C1, OPRK1, GHRH, GDF6, COLEC12, IL15RA, TLR4, S100A12, CD4, LEP, ICAM1, IL33R, MSR1, TAC1, PTK2B, CD48, CXCR6, PSMD7, NR3C1, NMBR, PLAUR, RLN1, CSH2, MX2, LYN, ZC3HAV1L, CCL4L1, RABEP1, TNFRSF13B, HSPA6, KLRC2, UBXN1, PTGER4, CCL13, LTBP4, IL11RA, IL22RA2, EPOR, SLIT1, TNFRSF13C, CNTFR, MASP2, ERAP1, NTF4, LOC102724971, RSAD2, DEFB4B, CHGB, NFATC1, DCK, PAK3, INSL6, HTR3B, SEMA3D, IFITM1, IL23R, PTN, STAT3, DEFB129, GALR3, LTBP3, PLTP, PRL, S100Z, SBDS, KIR2DL5A, IL17B, CBLC, BMP1, PCSK1, NR1D1, PGRMC2, CCRL2, RAC1, TRIM22, CSF2RA, OXT, VTN, CARD11, RAC3, ADAR, NR5A2, CYSLTR1, OBP2B, DEFB104B, EDN2, MAPK1, MUC4, HLA-DOA, ISG20L2, SOCS1, GDNF, IFNA13, NCK1, ESR2, HDGFL3, PSMD6, TCHHL1, IFNAR2, IFNA16, ARAF, GPI, NFKB1, TIE1, SERPINA3, ADIPOR2, TK2, C8G
Column: pone.0331020.s003.txt--Symbol

Genes (299): ECI1, APBA2, MCL1, GSR, SERPINH1, PDGFC, TNFRSF8, GHR, RUSC1, PGR, CD2AP, TMEM223, A2M, RPS23, RPLP0, RPS14, RNASE6, IFNGR1, CXCR2, FCER2, NADK, EVC2, SYN1, SLITRK1, ROR1, GPD1, NAGPA, CHCHD3, FH, ATG5, LRG1, IL15, PF4, LASP1, FGF9, MMP13, THBS4, RPL12, VAPA, RP1, NPTXR, DSCAM, GDF2, PTMA, BOLA2, TXNDC15, DMGDH, MMP16, GM2A, CPE, CGA, AOC3, DCXR, BTF3, SLURP1, SPARC, UBE2I, TUBA1C, BNIP2, PSMD9, NIT2, HTRA1, TRIM14, GKN1, PNP, APEH, ROBO4, RPS13, MICB, PRKAA1, SERBP1, PIK3R2, SVEP1, TARS1, ADAMTSL2, ICAM2, CA1, MAP2K4, PLD4, TRADD, FSTL1, IL5, CD80, MEP1A, RSF1, PCOLCE, PSME1, LAMA5, PDZD2, CSK, PSMB1, ZC3H4, POMC, C5, THY1, SPINT1, TRRAP, TWF2, IL27, HOXD11, BLMH, CADM4, RPL23A, FGF11, SH3BGRL3, PLS3, GSN, VDAC1, FLG2, TIMP1, TPP1, LEMD3, KIF5B, BTC, C3, CNTFR, FGFRL1, CNPY4, ERCC2, SELP, PIP4K2A, B3GAT1, NACA, TTF1, SLAMF8, CCL25, SYK, ICOSLG, GSTO1, CTNND1, RPS9, RPS5, TXNDC5, EDAR, NNT, HEXB, SFRP4, CSAD, SPTBN5, THBS1, EDA, SOX5, GULP1, SARNP, ANKRD9, IFNB1, TAGLN2, FLT4, GP2, IL17C, TSLP, WARS1, TKFC, S100A11, GRHPR, WFIKKN1, ERCC5, LIMS1, COL19A1, HEG1, CXCR4, CFH, SCO2, IL17A, S100A10, PRRC2A, YY1, ADAMTS15, PRTN3, TNFRSF14, FGFBP1, SET, SDF4, SLC38A10, SEPTIN7, SPAG1, PRR4, TCP1, CCL17, VEGFA, CCT3, ACAT1, LRP6, CCL2, PDGFRB, ARHGAP1, REV3L, DDR2, PDGFD, GRP, CRHBP, BDNF, CSE1L, ANXA6, RPS15A, CD24, TCEAL1, PENK, LHPP, ANGPTL3, OSCAR, SHOX, LUZP1, CFL1, GDF15, SLPI, TMEFF2, CRTAC1, ABCF1, FOXN3, HSPE1, MADCAM1, CCR4, CNPY2, RPS3A, IL3, PGF, TOMM70, VARS1, CCR3, ICAM1, IL13, TFF2, IDE, CRADD, NPB, SPINK7, CFI, DLL4, INSL3, ESRRA, STXBP2, PPP1CC, HGFAC, NAPRT, PROM1, CREB1, CXCL11, ACKR3, FGF20, P4HB, CRTAM, USP2, PROK1, IL17D, IRF6, RREB1, TLR4, CA3, MAP2K3, ADAMTS10, SSTR2, EPHX2, CD9, TLR3, HMGB1, PFAS, COTL1, PSMD2, FGFR2, PLA2G1B, IL11, MMP7, OSM, ANGPTL2, PFDN6, MMP10, CA2, GLIPR2, PHGDH, UROC1, GFRA4, FAM3C, RPS8, CCL28, IFNL3, S100A9, AHSG, PON1, UNC45A, DSG1, TALDO1, TLR1, FGG, TNFRSF13B, LBP, TK1, PDLIM5, AHCY, CHGB, KITLG, GSTM1, PYY, TFF1, TMEFF1, FGFR1, SHBG, GGCT, PRELP
Column: pone.0331020.s004.xlsx-4107533-Name; pone.0331020.s004.xlsx-4107533-ID

Paper: PMC12456805
